Source: Rummagene, which extracts columns of genes from supplementary tables. Genes are given as human symbols even where the study used another organism, and not in the table's order.

Genes (33): ZMAT1, RASGRP3, SCRG1, AQP7, VPS8, PMP2, L1CAM, PDZRN3, TNFSF15, RFPL4A, ADGRG1, XYLT1, ECRG4, PLEKHG1, B3GALT2, UCHL1, LTBP1, MX1, IFIT1, PIK3C2G, OR56A1, VDR, USP18, SRGN, ADAM23, SPOCK1, BST2, IGFBP5, CDK18, CDC34, ITGB8, SLC14A1, PRG4
Column: 41419_2025_8404_MOESM3_ESM.pdf-0-Gene_Symbol

Genes (31): RCVRN, CALB1, OR6N2, SAMD9L, NDST3, DMD, TAS2R39, IGFBP7, IFI44L, AGRN, CHTF8, RHBDL3, HS3ST5, PDGFRB, TEX14, BBOX1, TNFRSF11A, PRELP, AIF1L, ABLIM1, NANOS1, ADAM12, IFI27, DYNLT5, LBH, KRTAP4-8, BUD31, SVIL, USP54, SIPA1, SRARP
Column: 41419_2025_8404_MOESM3_ESM.pdf-1-ADAMTS16

Genes (31): BICD2, CREB5, BACH2, SRA1, NQO2, ZNF692, RAB38, TM4SF1, GJA1, CCDC9, SLC29A4, FIGN, COL18A1, NMRK1, NTRK2, CLEC4E, KIRREL3, ADAM29, IL17RE, CEMIP2, PLEKHG5, STAT1, CDKN3, LGI4, EPSTI1, IL1RAP, DDIT3, LDLRAP1, EPB41L4A, POPDC3, OR5H2
Column: 41419_2025_8404_MOESM3_ESM.pdf-2-P2RX7

Genes (32): SLC37A1, HPSE, CDCA7L, TGFB1, DDX60L, SHLD1, FOSL1, THBS1, MAPK8IP3, KIR2DS5, NXPH1, PRRG4, GSAP, DDAH1, RSAD2, NTRK3, LCE3C, CDC42EP3, SPAG17, ABCA7, SQOR, MT1F, UBR4, POLRMT, NR2F1, SLC4A5, LYSMD4, TAP1, KIDINS220, KRTAP2-3, CELF2, MSR1
Column: 41419_2025_8404_MOESM3_ESM.pdf-3-ANGPTL7

Genes (33): FGF18, MAP3K15, SLC9A2, OAS3, MICAL3, PAOX, ZG16B, IL32, AFF2, OAS1, CREM, CLEC4A, OR10G7, DHCR7, PITPNB, HTR2A, PGM5, COL21A1, PLD3, CES5A, TDRD9, SNX22, TNRC18, ADAMTS12, ITGB6, ZNHIT3, PLXNB1, NME8, RIN2, IFI6, TTLL6, BTN3A1, ACAN
Column: 41419_2025_8404_MOESM3_ESM.pdf-4-CHADL

Genes (32): RTP4, MLXIP, SWSAP1, ACRV1, FCGR1A, PKMYT1, GPR75, IFIH1, PLLP, PARP14, ATP6V1G2, DGCR8, MANSC4, OR2T3, GINM1, KIAA1755, IL18RAP, CC2D1A, HFE, ZNF862, OSBPL1A, KCNQ5, OR4K15, GGT1, PKD2L1, MTHFD2L, SH3D19, FFAR2, VCAM1, CCN2, NEFM, FCGR2C
Column: 41419_2025_8404_MOESM3_ESM.pdf-5-ADPRHL2

Genes (32): STEAP4, HAPLN1, GLB1L3, CD274, RNF44, OR2L8, PLEKHB1, GAPDHS, OR10J4, BACH2, PDCD5, DKK4, KLHL23, ELOVL2, KRTAP3-2, PSMC4, FLRT1, SLC35G5, COL14A1, SCML4, S100A4, SORT1, KDM3A, TMEM54, TNFSF10, APOBEC3B, PDE4DIP, C10orf62, MATN3, CCDC163, ROPN1L, PARP9
Column: 41419_2025_8404_MOESM3_ESM.pdf-6-EPHA6

Genes (30): AMOTL1, ZNF790, ACAT2, S100A1, GTSE1, EPN3, HERC6, SLC26A4, PTPRS, MLF1, OR5F1, INAFM1, FMOD, SNCA, MMP10, CPQ, NLRP1, EXD3, ZCCHC10, ZNF382, CFH, PREP, LIPI, STK17A, CD101, CLRN2, ELOF1, DMPK, OSBP2, SAG
Column: 41419_2025_8404_MOESM3_ESM.pdf-7-FUBP3

Genes (31): MAP3K10, ALPK3, OXLD1, CARD8, MT1X, SLC13A4, TMEM18, VIPR1, PICK1, PKD1L3, ANGPTL4, SBNO2, RUNDC1, GEM, HNF1A, CADM2, ZNF570, RTN4R, DOT1L, CPED1, ASAH1, DUSP16, MFAP4, IFITM1, KIAA1958, CAVIN3, PPP6R1, OR52L1, CCN1, FLNB, FGG
Column: 41419_2025_8404_MOESM3_ESM.pdf-8-B3GNTL1

Genes (32): TEX30, OR4E1, FAM174B, CTSV, MFSD6, NRCAM, PRR21, NR4A2, HSP90B1, HMGCS1, RABL2A, TNFAIP6, ZNF562, COL12A1, FCGR2B, OR2B6, LELP1, MME, NT5DC3, SYT11, ALKAL1, PIGC, CLTCL1, COL6A2, KLHL29, DHCR24, GLYAT, CCDC61, DEFB131A, FUT4, MAD1L1, CAMKMT
Column: 41419_2025_8404_MOESM3_ESM.pdf-9-MAB21L2

Genes (33): OR3A1, POU2F3, OAF, MICOS10, TAT, USP26, ATG4D, SYTL2, ZNF618, BCAR3, KCNS3, SNAPC4, AGTRAP, IL18BP, TEX35, DOCK6, P2RX6, FBRSL1, PLXNA3, GDNF, OR5V1, EIF2AK3, MYO9B, GUCY1B1, GALNT13, IGSF10, GPM6B, DOCK5, YKT6, RTL4, S100A16, TREM1, CERCAM
Column: 41419_2025_8404_MOESM3_ESM.pdf-10-MTNR1A

Genes (31): HSPA12A, PFDN1, DACH2, ST3GAL4, IFI44, H1-8, JADE1, SLC37A1, UGT2B4, PKD1L2, ARL2BP, OR4C3, ATIC, KRTAP4-11, RHOB, HYOU1, MAPK10, IGFBP2, RND3, GTPBP2, CHRNB1, OR7D4, MYT1, SIPA1L1, CLDN15, CALM2, RIGI, NOSTRIN, SRPX2, ATG16L1, ITPRID1
Column: 41419_2025_8404_MOESM3_ESM.pdf-11-NID2

Genes (34): TRIM49C, CRIM1, GTF3C2, GATB, MCUB, AUP1, GSDME, ZNF805, PHETA2, BIVM, C7orf25, PLXDC1, FTMT, PNPLA3, PABPC4L, VEPH1, FBXO17, KRTAP5-9, TSLIG3A, GPC5, MAP2K2, TRIP10, GRIA1, GIMD1, CLXN, SH3RF1, VILL, THAP4, DENND5A, FCRL6, GLI3, KHDRBS3, RPS26, UPP2
Column: 41419_2025_8404_MOESM3_ESM.pdf-12-TIAF1_MYO18A

Genes (32): AMPH, IKBKG, SPSB1, SPRED3, TMEM17, TRIM51, NCOA7, ANXA13, ITGB5, CYTH3, TPRG1, LGI1, FAM167B, ZNF638, ZDHHC11B, SLC25A28, CCL5, FOXI3, PDGFRA, C1orf198, PXN, YPEL1, CLEC18A, PRKG1, MSRA, HYCC1, GYPC, SCEL, KRTAP13-1, AURKAIP1, PAQR7, PXYLP1
Column: 41419_2025_8404_MOESM3_ESM.pdf-13-DGUOK

Genes (32): TTC28, IPCEF1, IZUMO3, ATP8B1, TMEM109, SUPT5H, POLR2M, SAMD4B, SPANXN5, OR2L13, LILRA5, IL20RA, REC8, ATP8B3, RMDN3, NMI, INKA2, SEZ6L2, HYOU1, PHF1, TMEM255B, APLF, SLC39A4, NDUFA6, DSG1, SERPINE3, PKNOX2, TRIP13, NDN, FAM220A, VEGFD, IFNGR2
Column: 41419_2025_8404_MOESM3_ESM.pdf-14-RAPH1

Genes (32): CYTH2, GPRIN1, FRMD4A, BPHL, DLEU7, PARVG, MATN4, INPP5A, SLC39A7, RITA1, SLC22A14, SOX11, RASSF4, BACH2, ROR1, COPE, KRTAP5-10, AMZ1, TNFAIP2, ELMOD3, OR5H1, PTPRR, EFEMP1, SHCBP1, TMEM26, STEAP3, KCNQ5, ECM2, GABRR1, IL18, OR2A25, SLC5A4
Column: 41419_2025_8404_MOESM3_ESM.pdf-15-ZSWIM8

Genes (32): OR1A1, BEX4, SNED1, B4GALNT1, PPP1R14B, TBC1D26, TBXA2R, PI4KA, FBXO42, POLR1H, BTLA, LCE1D, NOTO, ZFR, MAGEB3, BHLHE41, C1QTNF6, ABCA3, ASXL3, FYB1, NPAS2, C1orf54, RASL10B, MAL, FAM219A, STAM, NLRC5, TPRA1, KANK1, DENND4B, TMEM140, SV2A
Column: 41419_2025_8404_MOESM3_ESM.pdf-16-OR1F1

Genes (31): STARD5, CDO1, A4GNT, APOB, CA13, JADE3, RNF19A, RFX8, TJP2, CHTF8, OR5T3, SPATA31E1, ZNF677, PRSS35, PRAP1, SLC1A3, CACNG4, FOXO1, CHN2, CAMSAP1, ACKR4, LRRC28, TMOD4, PDE3B, EBF3, SYT1, MINDY2, MAJIN, LRRC17, VSIG10, MIEF2
Column: 41419_2025_8404_MOESM3_ESM.pdf-17-ATF5_MIR4751

Genes (31): APEX2, NOPCHAP1, MYO6, SERINC5, SAG, KTN1, MAMDC2, GAREM1, KIF5C, RARB, ELK1, PDE3B, CTAGE6, ZFP42, PRKAR2B, DDB2, OPCML, ATP1B2, TMSB15B, ICE2, KCNIP3, ZNF101, SCAMP5, POGZ, OR2D3, ABCC1, ASB9, TNFSF8, GSS, HPGD, PLAGL2
Column: 41419_2025_8404_MOESM3_ESM.pdf-18-FAM157B

Genes (33): SMAD9, GATA2, RTL9, HLA-DQB1, AMN1, HACD3, NRGN, MRPS16, MMP8, LRCH2, H4C16, PAGE2, GPX3, CNKSR3, CDKN1A, CLVS2, SPANXN2, STAP1, TRAPPC5, EXTL1, DHRS13, STXBP6, EYA4, TRIAP1, GREB1, KRT10, AKAP14, EVA1B, TSPEAR, SYNE2, CLPSL1, SPIRE2, ARSK
Column: 41419_2025_8404_MOESM3_ESM.pdf-19-C5

Genes (32): PPP1R16A, ATG2B, DRP2, CD70, GPC6, ASGR2, ZNF772, PLBD1, B3GNT5, SH3BGRL3, RPP30, PROX1, FREM1, ABCC4, PIP5KL1, BSPRY, SERINC5, ADGRB3, CALHM1, AMPD3, ZACN, ETS2, ID1, ADK, H2AC15, SLC38A9, POGZ, EHF, GATA3, LYSMD2, PAX9, SATB1
Column: 41419_2025_8404_MOESM3_ESM.pdf-20-AMY2A

Genes (29): PTPN22, HMBS, WWP1, MDH1B, RPS27L, GRAMD1B, SERINC2, PARM1, LIAS, GPN2, ITSN1, ZNF875, PDE1A, LYNX1, TSLIG3B, NUBPL, CA6, MPPED2, ABI3BP, ART3, RFX6, A2M, NFATC2, FST, CT47B1, LPL, ARHGEF26, DCT, TMT1B
Column: 41419_2025_8404_MOESM3_ESM.pdf-21-CCNJL

Genes (32): CADM1, C14orf39, KAT5, AK4, PTCHD4, FAM209A, CHML, PPP2R2B, KYNU, ACER3, CFAP100, CA5B, ZNF736, BPI, GRXCR2, DCP2, ATP1B1, SHC4, REV3L, GPR84, SH3GL3, CYP4Z1, GPC6, HBB, LPAR4, CHAD, IMPG1, ABCA12, CEACAM5, NPAS3, TM2D3, PZP
Column: 41419_2025_8404_MOESM3_ESM.pdf-22-NPR3

Genes (31): LRGUK, LETMD1, ERAP1, NKD1, P3H2, RPS6KA5, RNASEH2C, ADRB2, LAPTM4A, DPP7, MDM2, NR1D1, CTSH, SLCO1A2, LCORL, PRSS12, STXBP1, RNF128, FREM2, ABCA13, CFAP47, HLA-DQB2, SGK3, NDRG1, ABTB2, FGL2, KCNH7, GLCE, AP1S1, CCDC160, SEMA3D
Column: 41419_2025_8404_MOESM3_ESM.pdf-23-CDC42SE2

Genes (34): SORCS1, NSUN3, CDCA5, ADCK1, UBB, ATP2A1, ATP11A, FAS, NYX, KLHL3, TAS2R50, KCNJ13, ZNF365, AVPR1A, TUBGCP3, ATP10B, PARD6G, FAM117B, ASIC5, SYNM, H3C2, ARHGAP20, MARK1, POP1, MLXIP, AQP1, ELF1, LYZ, NRG1, ING3, JPH1, ADAMTS6, CD53, PCSK5
Column: 41419_2025_8404_MOESM3_ESM.pdf-24-GABRG1

Genes (18): RGS5, LPAR1, SEMA3E, CAV1, BMP6, HOXB9, CPN1, CCBE1, TUBA4A, MYH2, MITF, UNC80, MUC7, ABCA13, GJA5, ITGA11, SHOC1, EDA2R
Column: 41419_2025_8404_MOESM3_ESM.pdf-25-TINAGL1

Paper: PMC12876860
